Source: Rummagene, which extracts columns of genes from supplementary tables. Genes are given as human symbols even where the study used another organism, and not in the table's order.

Genes (8): CD47, CD68, TCEAL1, LYVE1, PTPRC, FLT4, SMN1, GAPDH
Column: atv-43-1234-s001.pdf-16-Unnamed_0

Paper: PMC10281185
